Paper: PMC7942274
Source: Rummagene, which extracts columns of genes from supplementary tables. Genes are given as human symbols even where the study used another organism, and not in the table's order.

Column: fphar-11-566099.nxml--Primer_name
Caption: with common expression changes in both cell lines upon SA treatment (Figure 4 and **Table 4**)  DEGs with a consistent trend in both HepG2 and SMMC-7721 cellsPvalueSMIM11BMLXIPLCYP3A7DKK1PTGS2TNS4ETV4SERPINE2KRT7FSTL4MYEOVKRT81TNFSF15AL049557.1
Genes (8): DKK1, ETV4, KRT81, MYEOV, PTGS2, SERPINE2, TNFSF15, TNS4

Column: fphar-11-566099.nxml--Gene_ID
Genes (13): CYP3A7, DKK1, ETV4, FSTL4, KRT7, KRT81, LOC102723553, MLXIPL, MYEOV, PTGS2, SERPINE2, TNFSF15, TNS4

Column: fphar-11-566099.nxml--Symbol
Genes (12): CYP3A7, DKK1, ETV4, FSTL4, KRT7, KRT81, MLXIPL, MYEOV, PTGS2, SERPINE2, TNFSF15, TNS4
